Paper: PMC11271535
Source: Rummagene, which extracts columns of genes from supplementary tables. Genes are given as human symbols even where the study used another organism, and not in the table's order.

Column: 42003_2024_6579_MOESM6_ESM.xlsx-Table_S3-Unnamed_4
Genes (736): AARS1, ABHD14B, ABI1, ABRACL, ACAT2, ACLY, ACO1, ACOT13, ACSL3, ACTB, ACTBL2, ACTG1, ACTL6A, ACTN4, ACTR1A, ACTR1B, ACTR3B, ACYP1, ADAR, ADK, ADRM1, ADSL, AFAP1, AHCY, AHCYL1, AHNAK, AIFM1, AKR1B1, AKR1B15, ALDH1A3, ALDH9A1, ALYREF, ANAPC15, ANKFY1, ANXA1, ANXA3, AP1M1, API5, APRT, ARFGAP2, ARFGAP3, ARHGAP1, ARHGDIA, ARK2N, ARL17A, ARL6IP5, ARPC4, ASCC1, ATAD3A, ATG3, ATG7, ATP2A2, ATP6V1D, ATP6V1E1, ATP6V1G1, ATR, BAX, BCAS2, BCL2L13, BCLAF1, BLMH, BLOC1S2, BLVRA, BOLA2B, BRK1, BZW1, C12orf57, CACYBP, CAD, CALD1, CALM1, CALML3, CALML5, CALR, CAND1, CANX, CAP1, CAPNS1, CAPZA1, CAPZA2, CARHSP1, CASP14, CASP3, CAT, CBR1, CC2D1A, CCDC50, CCT2, CCT3, CCT5, CCT7, CCT8, CDC20, CDC42, CDC73, CDK1, CDKN2A, CEBPZ, CEP170, CFL1, CFL2, CHMP1A, CHMP2A, CLIC1, CLIC4, CLPTM1, CLTC, CMC1, CNN2, CNN3, CNOT1, CNOT9, COG3, COMMD10, COMMD9, COPB2, COPS3, COPS5, COPZ1, COXFA4L3, CPPED1, CPT1A, CRK, CSE1L, CSTF2, CSTF3, CTNNA1, CTNNBL1, CTNND1, CTTN, CWC15, CYB5B, DAD1, DAZAP1, DBI, DBN1, DCD, DCPH1, DCTN3, DCXR, DDAH1, DDX19A, DDX41, DDX5, DDX52, DEK, DERL1, DFFA, DKC1, DNAAF10, DNAJB12, DNAJC11, DNAJC19, DNAJC8, DPCD, DPF2, DPP9, DR1, DYNC1H1, DYNC1I2, DYNLRB2, DYNLT1, EBP, EDF1, EEF1A1, EEF1A2, EEF1D, EEF1E1, EEF1G, EEF2, EFHD2, EHD1, EIF1, EIF2AK2, EIF2B3, EIF2S3, EIF3B, EIF3E, EIF3J, EIF3K, EIF3M, EIF4A2, EIF4A3, EIF4EBP2, EIF4G2, EIF4H, ELOB, ELOVL5, EMC4, EMG1, ENO1, ENO2, EPB41L2, EPPK1, EPS15, EPS8L1, ERH, ETF1, EXOSC3, EXOSC4, EXOSC5, EXOSC7, FABP5, FARSA, FASN, FBP1, FIS1, FKBP1A, FLII, FLNA, FLNB, FMR1, FTH1, FUBP3, FXR1, G3BP1, G6PD, GAK, GALK1, GAN, GAPDH, GBF1, GCN1, GET4, GLMN, GLRX3, GLTP, GLUL, GNB1, GNB2, GNG10, GNG2, GNG5, GOLGA4, GON7, GOSR1, GOSR2, GPI, GPN1, GRWD1, GSS, GTF2A1, GTF2F1, GTF2F2, GTF3C5, GTPBP4, GYG1, H1-0, H1-1, H1-10, H1-2, H1-3, H1-4, H1-5, H2BK1, H3-3A, H3C4, HAL, HBA2, HBB, HCFC1, HDGF, HDLBP, HEATR1, HEBP2, HIF1AN, HIGD1A, HK1, HKDC1, HMBS, HMOX2, HNRNPA1, HNRNPA3, HNRNPC, HNRNPDL, HNRNPF, HNRNPH1, HNRNPH3, HNRNPK, HNRNPM, HNRNPR, HNRNPU, HNRNPUL2, HP1BP3, HSP90AB1, HSPA1L, HSPA5, HSPA6, HSPA8, HSPB1, HSPD1, HSPH1, HTATSF1, IFI35, IGF2BP1, IPO5, IPO7, IPO9, IQGAP1, IRF2BP2, ITPA, JPT1, JPT2, JUP, KARS1, KHDRBS1, KPNA1, KPNA2, KPNA3, KPNA4, KPNA6, KPNB1, KRR1, KRT1, KRT18, KYNU, L3HYPDH, LACC1, LARP1, LARP6, LDHA, LEMD2, LEMD3, LGALS1, LGALS7B, LIMA1, LIN7C, LMNA, LOC102724594, LPXN, LRRC47, LSM3, LSM8, LUC7L3, LUZP1, LYPLAL1, MAGED2, MAGOH, MAGOHB, MAP2K2, MAP4, MAP7, MAPK1, MAPK1IP1L, MAPK3, MAPKAP1, MAPRE1, MARCKS, MATR3, MBNL1, MCM2, MCM3, MCM7, MDH1, MED27, METAP2, MIF, MOB1A, MON2, MPDU1, MRE11, MRPS33, MTCH2, MTHFS, MTREX, MVP, MYH9, MYL6B, NAF1, NAGK, NAP1L4, NAPRT, NASP, NCAPH, NDC80, NDUFA12, NDUFB6, NDUFB9, NGDN, NHERF1, NHERF2, NOL9, NOLC1, NOP56, NPLOC4, NPM1, NPM3, NRBP1, NTMT1, NUBP2, NUCKS1, NUCLEOLIN, NUDT5, NUF2, NUP153, NXN, OAS3, OGT, ORMDL2, ORMDL3, OTUB1, OTUD6B, PA2G4, PABPC1, PABPN1, PAICS, PAK2, PARP1, PCBP1, PCBP2, PCID2, PCNA, PCNP, PDCD5, PDCD6IP, PDLIM1, PDLIM5, PEA15, PELP1, PEPD, PFDN1, PFKFB2, PFKL, PFKP, PFN1, PGAM1, PGAM4, PGK1, PGK2, PGLS, PGM2, PGP, PGRMC1, PHB2, PHGDH, PHPT1, PITRM1, PKM, PKP1, PLCB3, PLEC, PLIN2, PLIN3, PLS3, PNP, POLDIP3, POLR2H, PPA1, PPFIBP1, PPIA, PPID, PPIH, PPIL4, PPP1CA, PPP1CB, PPP1CC, PPP1R11, PPP1R14B, PPP2R1A, PPWD1, PRKAR1A, PRKAR2A, PRKCA, PRMT5, PSMA3, PSMB2, PSMB3, PSMC4, PSMC5, PSMD11, PSMD5, PSME3, PSMG1, PSPH, PTBP1, PTGR1, PTMA, PTMS, PTPN1, PTTG1, PUF60, PYCR1, PYCR2, PYGB, PYGL, QARS1, QDPR, QNG1, QTRT1, RAB11A, RAB14, RAB18, RAB1A, RAB1B, RAB21, RAB2A, RAB35, RAB6A, RABGGTB, RACK1, RAD23A, RAN, RANBP3, RANGAP1, RAP1GDS1, RASA2, RBBP4, RBBP7, RBM22, RBM28, RBM39, RBMS2, RBMXL2, RBX1, RER1, RETREG3, RMI2, RNF121, RNF126, RNPEP, RO60, RPA3, RPL10, RPL11, RPL12, RPL13A, RPL14, RPL18A, RPL28, RPL3, RPL30, RPL32, RPL34, RPL36A, RPL6, RPP30, RPRD1B, RPS11, RPS12, RPS15, RPS16, RPS17, RPS18, RPS20, RPS21, RPS24, RPS28, RPS3, RPS3A, RPS4X, RPS5, RPS6, RPS8, RPSA, RRS1, RSL1D1, RUVBL2, S100A7, S100P, SACM1L, SAFB, SAMHD1, SARNP, SART3, SBDS, SCFD1, SDCBP, SEC22A, SEC23A, SEC23B, SEC24B, SEC61B, SEC61G, SELENOI, SEPTIN11, SEPTIN9, SERPINB1, SERPINB12, SERPINB3, SERPINB5, SERPINB6, SERPINI2, SF1, SF3A3, SF3B5, SH3BGRL3, SKIC8, SLAIN2, SLC1A5, SLC25A11, SLC25A5, SLC25A6, SLC35E1, SLK, SLTM, SLU7, SMAD3, SMARCC1, SMCHD1, SNAP23, SNAPIN, SNCG, SND1, SNRNP70, SNRPD2, SNRPF, SNU13, SNW1, SNX12, SNX3, SNX5, SON, SORD, SPAG7, SPATS2L, SPC24, SPCS2, SPTBN1, SRM, SRRM1, SRRM2, SRSF2, SSB, SSNA1, SSR4, SSRP1, STAT1, STIP1, STMN1, STX18, STX7, SUGT1, SULT1A3, SUMO1, SUMO2, SUPT16H, SYF2, SYNGR2, TACC1, TAGLN2, TALDO1, TAX1BP3, TBCB, TBL1XR1, TCOF1, TCP1, TGM2, TGM5, THRAP3, THUMPD1, TIMCC, TIMM13, TIMM8B, TIMM9, TIPRL, TKT, TLN1, TMEM14A, TMEM258, TMEM43, TMPO, TMSB10, TMSB4X, TNPO1, TNPO3, TOM1, TOMM22, TOMM70, TOP1, TOP2B, TP53, TPD52L2, TPI1, TPM4, TPPP3, TPR, TRIM16, TRIM28, TRIM32, TSTD1, TUBA1B, TUBA1C, TUBA3C, TWF1, TWF2, TXNDC17, TXNDC9, U2SURP, UBE2C, UBE2G1, UBE2H, UBE2K, UBE2R2, UBE2V1, UBE2V2, UBE4A, UBIAD1, UBQLN1, UBXN1, UBXN7, UFD1, UNC13D, UPP1, URM1, UROD, USP15, USP5, USP7, VAMP3, VAMP7, VAMP8, VAPB, VARS1, VCP, VDAC1, VIM, VMA21, VPS18, VPS26B, VPS4B, VTA1, VTI1B, WDR44, WDR5, XTBD1, YARS1, YIF1A, YTHDF2, YTHDF3, YWHAB, YWHAE, YWHAG, YWHAH, YWHAQ, YWHAZ, ZW10

Column: 42003_2024_6579_MOESM7_ESM.xlsx-Sheet1-Unnamed_2
Genes (998): A2M, AARS1, ABCD3, ABCE1, ABI1, ACADVL, ACAP1, ACAT1, ACAT2, ACIN1, ACLY, ACO2, ACOT7, ACTA1, ACTBL2, ACTG1, ACTL6A, ACTN1, ACTN4, ACTR2, ACTR3, ADAR, ADH5, ADSS2, AHCY, AHCYL1, AHNAK, AHSG, AK1, AK2, AKR1B1, ALDH18A1, ALDH1A3, ALDH7A1, ALDOA, ALYREF, ANP32A, ANP32B, ANP32E, ANPEP, ANXA1, ANXA11, ANXA2, ANXA3, ANXA4, ANXA5, ANXA7, AP2A1, AP2B1, AP2M1, API5, APMAP, APOA1, APOA2, APOC3, AQR, ARCN1, ARF3, ARG1, ARHGDIA, ARL8B, ARPC1B, ARPC2, ARPC3, ARPC4, ARPC5, ASNS, ASS1, ATAD3A, ATIC, ATP13A1, ATP1A1, ATP1B1, ATP1B3, ATP2A2, ATP2B4, ATP5F1A, ATP5F1B, ATP5F1C, ATP5F1D, ATP5IF1, ATP5ME, ATP5MG, ATP5MK, ATP5PB, ATP5PD, ATP5PO, ATP6V1A, ATP6V1B2, ATP6V1E1, AZGP1, B2M, BAIAP2, BASP1, BCAP31, BCLAF1, BLMH, BOP1, BRIX1, BRK1, BTF3, BUB3, C11orf98, C19orf33, C1QBP, C3, CALM1, CALML3, CALML5, CALR, CALU, CAND1, CANX, CAP1, CAPG, CAPN1, CAPRIN1, CAPZA1, CAPZA2, CAPZB, CASP14, CAT, CAV1, CAVIN1, CBX3, CBX5, CCDC47, CCS, CCT2, CCT3, CCT4, CCT5, CCT6A, CCT7, CCT8, CD44, CDC42, CDSN, CFB, CFL1, CGN, CHCHD3, CHMP4B, CHTOP, CIDEA, CKAP4, CLIC1, CLIC4, CLNS1A, CLTC, CMC1, CMPK1, CNP, CNPY2, COPA, COPB1, CORO1B, CORO1C, COTL1, COX4I1, COX5A, COX5B, COX6C, COXFA4, CP, CPA4, CPNE1, CPSF2, CPSF6, CPSF7, CRYAB, CS, CSE1L, CSRP1, CSTA, CSTB, CSTF2, CTBP1, CTBP2, CTNNA1, CTNNB1, CTNND1, CTPS1, CTSB, CTSC, CTSD, CTTN, CYB5R3, CYC1, CYFIP1, DARS1, DBI, DBN1, DBNL, DCD, DCXR, DDB1, DDOST, DDX17, DDX18, DDX21, DDX23, DDX24, DDX27, DDX39B, DDX3X, DDX46, DDX5, DEK, DHCR24, DHX15, DHX9, DKC1, DLD, DLST, DMBT1, DNAJA1, DNAJB1, DNAJC19, DNMT1, DPP3, DPYSL2, DSC1, DSC3, DSG1, DSG2, DSP, DSTN, DYNC1H1, DYNLRB2, EBNA1BP2, EBP, ECH1, ECHS1, EDF1, EEF1A1, EEF1B2, EEF1D, EEF1G, EEF2, EFHD2, EFTUD2, EHD1, EIF1AX, EIF2A, EIF2S1, EIF2S2, EIF2S3, EIF3A, EIF3B, EIF3C, EIF3D, EIF3E, EIF3F, EIF3G, EIF3I, EIF3L, EIF4A1, EIF4A3, EIF4B, EIF4E, EIF4G1, EIF4G2, EIF4H, EIF5, EIF5A, EIF5B, EIF6, ELAVL1, ELOB, ELOC, ELOVL1, EMC1, EMC2, EMD, EMG1, ENO1, EPCAM, EPHX1, EPPK1, EPRS1, ERH, ERLIN1, ERLIN2, ERMP1, ERP29, ESYT1, ETFB, EVPL, EWSR1, EZR, FABP5, FAM162A, FAM3C, FASN, FBL, FGFBP1, FKBP1A, FKBP2, FKBP4, FKBP8, FLNA, FLNB, FN1, FSCN1, FTH1, FUBP1, FUBP3, FUS, G3BP1, G6PD, GAA, GANAB, GAPDH, GART, GDI2, GGCT, GLIPR2, GLS, GLUD1, GLUL, GNA13, GNAI2, GNAI3, GNB2, GNG12, GPATCH8, GPI, GRSF1, GSPT1, GSTO1, GSTP1, GTF2I, GTPBP4, GYG1, H1-0, H1-10, H1-2, H1-3, H1-4, H1-5, H2AC18, H2AC21, H2AC8, H2AX, H2AZ1, H2BC12, H2BC14, H2BC18, H2BC26, H2BC3, H2BC5, H2BK1, H3-3A, H3C4, H4C2, HACL2, HADHA, HADHB, HAL, HARS1, HDAC1, HDAC2, HDLBP, HINT1, HK1, HLA-A, HLA-C, HM13, HMGA1, HMGB1, HMGB2, HMGN2, HMOX2, HNRNPA0, HNRNPA1, HNRNPA2B1, HNRNPA3, HNRNPAB, HNRNPC, HNRNPD, HNRNPF, HNRNPH1, HNRNPH3, HNRNPK, HNRNPL, HNRNPM, HNRNPR, HNRNPU, HNRNPUL1, HNRNPUL2, HP, HP1BP3, HPX, HSD17B10, HSD17B4, HSP90AA1, HSP90AB1, HSP90B1, HSPA1A, HSPA4, HSPA5, HSPA8, HSPA9, HSPB1, HSPD1, HSPE1, IARS2, IDH1, IDH3A, IGFBP3, ILF2, ILF3, IMMT, IMPA2, IMPDH2, IPO5, IPO9, ITGA3, ITGB1, ITPA, IVL, JCHAIN, JPT2, JUP, KARS1, KHDRBS1, KHSRP, KIF5B, KLK7, KPLCE, KPNA1, KPNA2, KPNA4, KPNB1, KPRP, KRT18, KTN1, LAD1, LAMTOR1, LAMTOR5, LAP3, LASP1, LBR, LCN1, LDHA, LDHB, LETM1, LGALS1, LGALS3, LGALS3BP, LGALS7B, LIN7C, LMAN1, LMNA, LMNB1, LMNB2, LRPPRC, LRRC59, LTF, LUC7L2, LUC7L3, LYZ, MACROH2A1, MAGOH, MAP4, MAPRE1, MARS1, MAT2A, MATR3, MBNL1, MCM7, MDH1, MDH2, ME1, MIF, MRPL12, MRPL27, MRPS18B, MSH2, MSN, MTA2, MTCH2, MTHFD1, MTHFD2, MYBBP1A, MYH14, MYH9, MYL12B, MYL6, MYO1B, MYOF, NAA50, NACA, NAGK, NAMPT, NAP1L1, NARS1, NAT10, NCCRP1, NCEH1, NDUFB5, NDUFB6, NDUFB8, NDUFS1, NDUFS3, NDUFS7, NEDD8, NHERF1, NME1, NME2, NNT, NOLC1, NONO, NOP2, NOP56, NOP58, NPEPPS, NPM1, NQO1, NRAS, NSFL1C, NUCB1, NUCLEOLIN, NUDC, NUDT21, NUDT5, NUMA1, NUP155, NUP205, NUP214, NUTF2, OAT, OCIAD2, OLA1, ORM1, OXCT1, P4HB, PA2G4, PABPC1, PABPC4, PAICS, PAK1IP1, PARK7, PARP1, PCBP1, PCBP2, PCDH1, PCDHB13, PCDHGC4, PCK2, PCMT1, PCNA, PCYOX1, PDCD6, PDCD6IP, PDHA1, PDHB, PDIA3, PDIA4, PDIA6, PDLIM1, PFDN1, PFKP, PGAM1, PGD, PGK1, PGLS, PHB1, PHB2, PHGDH, PHPT1, PIGR, PIP, PITHD1, PKM, PKP1, PKP3, PLEC, PLIN3, PLOD2, PLOD3, PLP2, PLS3, PNN, PNP, PNPT1, PODXL, POF1B, POLDIP3, POLR2A, PPIA, PPIB, PPL, PPP1CA, PPP1R8, PPP2R1A, PQBP1, PRCP, PRDX1, PRDX2, PRDX3, PRDX4, PRDX5, PRDX6, PREP, PRKAR1A, PRKCSH, PRKDC, PRMT1, PRP4K, PRPF19, PRPF40A, PRPF8, PRPS2, PRRC1, PSAT1, PSIP1, PSMA1, PSMA2, PSMA3, PSMA5, PSMA6, PSMA7, PSMB1, PSMB2, PSMB3, PSMB4, PSMB5, PSMB6, PSMC1, PSMC2, PSMC4, PSMC5, PSMD14, PSMD2, PSMD3, PSMD6, PSME2, PSME3, PSPC1, PTBP1, PTBP3, PTMA, PURA, PURB, PYCR1, PYGB, RAB10, RAB11B, RAB14, RAB18, RAB1A, RAB1B, RAB21, RAB5A, RAB5C, RAB6A, RAB7A, RAC1, RACK1, RAD23B, RAE1, RALB, RALY, RAN, RANBP1, RANGAP1, RAP1B, RARS1, RBBP4, RBBP7, RBM14, RBM3, RBM39, RBMX, RCC1, RCC2, RCN1, REEP5, RHOG, RNASE7, RNPEP, RPL10, RPL10A, RPL11, RPL12, RPL13, RPL13A, RPL14, RPL15, RPL17, RPL18, RPL18A, RPL19, RPL21, RPL22, RPL23, RPL23A, RPL24, RPL26, RPL27, RPL27A, RPL28, RPL29, RPL3, RPL30, RPL31, RPL32, RPL34, RPL35, RPL35A, RPL36, RPL36A, RPL36AL, RPL37, RPL37A, RPL38, RPL39, RPL4, RPL5, RPL6, RPL7, RPL7A, RPL8, RPLP0, RPLP2, RPN1, RPN2, RPS10, RPS11, RPS12, RPS13, RPS14, RPS15, RPS15A, RPS16, RPS17, RPS18, RPS19, RPS2, RPS20, RPS21, RPS23, RPS24, RPS25, RPS26, RPS27A, RPS28, RPS29, RPS3, RPS3A, RPS4X, RPS5, RPS6, RPS6KA3, RPS7, RPS8, RPS9, RPSA, RRBP1, RRP1, RRP12, RRP9, RRS1, RSL1D1, RTCB, RTN4, RUVBL1, RUVBL2, S100A10, S100A11, S100A14, S100A16, S100A4, S100A6, S100A7, S100A8, S100A9, SAFB, SAP30BP, SARNP, SBSN, SCAMP2, SCARB2, SDC2, SDHA, SEC11C, SEC22B, SEC31A, SEC61A1, SEC61B, SEL1L, SEPTIN11, SEPTIN2, SEPTIN7, SEPTIN9, SERBP1, SERPINA1, SERPINA12, SERPINA3, SERPINB1, SERPINB12, SERPINB2, SERPINB3, SERPINB4, SERPINB5, SERPINB8, SERPINH1, SET, SF3A1, SF3A3, SF3B1, SF3B2, SF3B3, SF3B5, SF3B6, SFN, SFPQ, SFXN1, SH3BGRL3, SHMT2, SLC1A5, SLC25A1, SLC25A10, SLC25A11, SLC25A13, SLC25A24, SLC25A3, SLC25A4, SLC25A5, SLC25A6, SLC2A1, SLC35F6, SLC39A7, SLC3A2, SLC7A5, SLIRP, SLTM, SMARCA5, SMC1A, SMC3, SMU1, SND1, SNRNP200, SNRNP70, SNRPB, SNRPD1, SNRPD2, SNRPD3, SNRPE, SNRPF, SNU13, SNW1, SNX2, SOD1, SON, SPCS2, SPINT2, SPR, SPTAN1, SPTBN1, SQOR, SQSTM1, SRI, SRP14, SRP68, SRP9, SRPRB, SRRM1, SRRM2, SRRT, SRSF1, SRSF10, SRSF2, SRSF3, SRSF5, SRSF6, SRSF7, SRSF9, SSBP1, SSR3, SSR4, SSRP1, STIP1, STMN1, STOML2, STT3A, STT3B, STX4, SUB1, SUMO1, SUMO2, SUPT16H, SYNCRIP, TACSTD2, TAGLN2, TALDO1, TARDBP, TBCA, TBL2, TCOF1, TCP1, TECR, TF, TFAM, TFRC, TGM1, TGM2, TGM3, THOC6, THRAP3, TIMM44, TJP1, TJP2, TKT, TLN1, TM9SF3, TMCO1, TMED10, TMED4, TMED7, TMED9, TMEM106B, TMEM109, TMOD3, TMPO, TMSB10, TMSB4X, TMX1, TNPO1, TOMM40, TOMM5, TOP1, TPI1, TPM3, TPM4, TPR, TPT1, TRA2A, TRA2B, TRAP1, TRIM25, TRIM28, TRIM29, TTR, TUBA1B, TUBA4A, TUBB, TUBB3, TUBB4B, TUFM, TWF1, TXN, TXNL1, UBA1, UBE2N, UBE2V1, UBE2V2, UGDH, UPF1, UQCRC1, UQCRC2, UQCRFS1, USP14, VAMP3, VAMP8, VAPA, VAPB, VARS1, VASP, VAT1, VCL, VCP, VDAC1, VDAC2, VDAC3, VIM, VPS26A, VPS35, WARS1, WDR1, XRCC5, XRCC6, XRN2, YARS1, YBX1, YWHAB, YWHAE, YWHAG, YWHAH, YWHAQ, YWHAZ, ZC3HAV1, ZMPSTE24, ZNF185, ZNF207, ZYX

Column: 42003_2024_6579_MOESM8_ESM.xlsx-Data_Figure_2b-Gene_Symbol
Genes (10): CD44, CDK4, CDK6, EPHA2, MAP2K3, MAPK14, MET, NF2, RAF1, TP53

Column: 42003_2024_6579_MOESM9_ESM.xlsx-Data_Figure_S6c-Gene_Symbol
Genes (544): ACAD9, ACBD3, ACP2, ACTR1A, ACTR1B, AHCY, AIDA, AIMP1, AKR7A2, ALDH9A1, ALG5, ALKBH5, ANP32B, AP2A1, AP2A2, AP3M1, APPL1, ARF5, ARFGEF2, ARL6IP1, ARL8A, ARMC1, ARPC1A, ARPC2, ATE1, ATG3, ATP5ME, ATP6V1G1, B4GALT5, BAZ1B, BCAS2, BMS1, BRD3, BRK1, BROX, BSDC1, BTF3, BUD31, C11orf98, CAB39, CAND1, CAPZA1, CAPZA2, CCDC22, CCDC93, CDC23, CDC42BPB, CDC5L, CEBPZ, CFDP1, CHCHD1, CHERP, CHMP4B, CHMP5, CHMP6, CIAO1, CIAO2B, CLPX, CMTR1, CNOT3, COA3, COG3, COX5B, COX7A2L, COXFA4, CRKL, CTSZ, CUL5, CWC22, CYC1, CZIB, DAD1, DAP, DCPH1, DCTN4, DDA1, DDRGK1, DDX18, DDX19A, DDX23, DDX27, DDX46, DDX50, DENR, DERPC, DFFA, DHX15, DHX29, DHX38, DIMT1, DKC1, DLST, DNAJA1, DNAJA2, DNAJB12, DNAJC1, DNAJC11, DNAJC13, DNAJC3, DNAJC8, DNAJC9, DNASE2, DPM1, DPY30, DRG1, DRG2, DTD1, DVL2, DYNLL2, DYNLRB1, DYNLT1, EEF1G, EEFSEC, EIF1B, EIF2AK4, EIF2B1, EIF2S2, EIF2S3, EIF3CL, EIF3I, EIF4EBP2, EIF5B, EIPR1, ELAVL1, ELP1, EMC2, EMC7, EMC8, ERH, ERP44, EXOC2, EXOSC1, EXOSC10, EXOSC8, FAF2, FAM50A, FARSA, FBXO7, FKBP15, FKBP3, FN3KRP, FRG1, FTSJ3, FUBP3, FXR2, GADD45GIP1, GATAD2B, GBF1, GCN1, GDI1, GHITM, GID8, GLG1, GLO1, GLRX5, GMPS, GNG10, GNL1, GNL2, GOLGA5, GOLGB1, GOLPH3, GORASP2, GRK2, GRPEL1, GSK3A, GTF2B, GTF2F2, HAT1, HEXIM1, HIGD2A, HINT2, HMGN2, HMGN4, HNRNPA0, HNRNPA2B1, HNRNPH2, HNRNPUL2, HSD17B12, HSPA4, HSPA9, ICMT, IGBP1, ILF2, ILKAP, INTS1, IPO11, IPO7, IPO8, IPO9, IWS1, KHDRBS1, KIF5B, KPNA6, KRTCAP2, LAGE3, LAMP1, LAMTOR2, LETM1, LMAN1, LMAN2L, LRRC47, LRRC59, LSM1, LSM12, LSM2, LSM3, LTV1, MAGOH, MAGT1, MAIP1, MAP4K5, MAPK1IP1L, MAPRE1, MEA1, MED1, MED20, MED27, MED4, MESD, MFAP1, MIF, MKKS, MMUT, MOB1A, MPHOSPH10, MRGBP, MRM3, MRPL12, MRPL13, MRPL14, MRPL16, MRPL22, MRPL37, MRPL38, MRPL41, MRPL44, MRPL46, MRPL54, MRPL57, MRPL58, MRPL9, MRPS15, MRPS2, MRPS26, MRPS34, MRPS9, MRTO4, MTOR, MTREX, MYDGF, MYH9, NAPG, NAT10, NCBP1, NCOA5, NDUFA8, NDUFB7, NDUFS4, NDUFV2, NEDD8, NELFB, NENF, NEU1, NGDN, NMD3, NMT1, NOC2L, NOC4L, NOL10, NOL7, NOP10, NOP58, NOP9, NSA2, NT5C2, NUBP1, NUCKS1, NUDT3, NUP133, NUP153, ODR4, OGT, OSBP, OXSR1, PAF1, PAFAH1B2, PAK2, PANK4, PARP1, PATL1, PBDC1, PCBD1, PCBP1, PCNP, PDAP1, PDE6D, PDIA3, PDS5A, PEBP1, PEF1, PELP1, PFDN2, PFKL, PGAM1, PHF5A, PI4K2A, PIGU, PIN4, PKN2, PLCG1, PMPCB, PMVK, PNO1, POFUT1, POLDIP3, POLR1E, POLR2C, POLR2G, POLR2I, POLR2L, POMP, POP7, PPA1, PPIB, PPID, PPIL4, PPP1R10, PPP5C, PPWD1, PRDX6, PRKAA1, PRPF3, PRPF38A, PRPF4, PRPF6, PRPSAP1, PRRC1, PRRC2A, PSMB1, PSMB2, PSMB4, PSMB6, PSMB7, PSMC2, PSMD14, PSMD3, PSMD5, PTCD3, PTPN11, PTRH2, PURB, PWP1, PWP2, PYCR2, RAB12, RAB13, RAB14, RAB1B, RAB4A, RAB5A, RAB9A, RABGAP1, RALA, RAMAC, RANBP2, RASA1, RBM8A, RBX1, RCC2, RCN1, RDH14, RFC1, RHOT2, RING1, RIPK1, RNF20, RPL10A, RPL35, RPL35A, RPL36AL, RPL39, RPL5, RPN1, RPS12, RPS25, RPS28, RPS4X, RRAGA, RRAGC, RRP8, RRP9, RSL24D1, RTCB, RTF1, SAMM50, SARNP, SART1, SART3, SBDS, SCAF4, SCYL2, SEC61B, SERINC1, SF3A2, SF3A3, SF3B4, SF3B5, SF3B6, SFPQ, SFT2D1, SGTA, SH3BGRL, SHOC2, SKIC2, SKIC3, SLC25A5, SLC25A6, SLU7, SMARCA5, SMARCC1, SMC3, SMIM20, SMNDC1, SMU1, SNAP29, SNAPIN, SNF8, SNRNP27, SNRNP40, SNRPB2, SNRPF, SNW1, SNX12, SNX17, SNX2, SNX9, SPAG7, SPCS3, SPRYD7, SRPRA, SRSF3, SRSF4, SRSF6, SRSF9, SSB, SSNA1, SSRP1, SSU72, STK38, STOML2, STT3B, STX18, STX4, STXBP3, SUGT1, SUMO3, SUPT6H, SURF1, SURF4, SYAP1, TAOK1, TAPBP, TARDBP, TAX1BP3, TBK1, TERF2IP, TEX261, THRAP3, TIMM17A, TM9SF2, TM9SF4, TMA7, TMED10, TMED7, TMED9, TMEM258, TMEM43, TMSB10, TMX3, TOMM20, TOMM22, TOMM70, TOP1, TOR1A, TOR1B, TPP2, TPR, TRA2A, TRNT1, TSNAX, TSR1, TTC9C, TTI1, TUBG1, TUFM, TWF2, TXNDC12, TXNDC9, UBE2A, UBE2R2, UBE2Z, UBE3A, UBE3C, UBE4A, UBL4A, UBQLN4, UFC1, UFL1, UFM1, URM1, UROD, USP39, UTP3, UXT, VAMP3, VAMP5, VAMP7, VBP1, VMA21, VPS16, VPS25, VPS26B, VPS26C, VPS37B, VPS37C, WASL, WBP11, WBP4, WDFY1, WDR55, WDR75, WDR82, WRNIP1, XRCC5, XTBD1, YTHDF1, YWHAG, YY1, ZC3H15, ZFP91, ZMPSTE24, ZNF622, ZRANB2
